Gene lists read by software from the paper's tables and supplementary files (Rummagene). Names were converted to human gene symbols, whatever the organism studied; row order is not kept.

Genes (22): ABCF1, AIF1, ATF6B, BAG6, C6orf136, DDAH2, DHX16, DXO, EGFL8, HLA-A, HLA-B, HLA-C, HLA-DQB1, HLA-DRA, HLA-DRB1, HLA-G, MICB, NOTCH4, PBX2, TNF, VARS2, WHR1
Column: pgen.1003926.s007.xls-PBMC-Gene
Caption: [11] as well as CD4+ T cells and CD14+ monocytes of 211 healthy controls (**Table S3**)  Cis-eQTL effects (p-value<0.05) of the SNPs in MICB-LST1 in PBMCs of MS subjects, CD4+ T cells of healthy individuals and CD14+ monocytes of healthy individuals. This table is included in the accompanied xls entitled “Supplementary_Table_3.xls”. None of the cis-eQTLs reached statistical significance (p-value<1×10−5).(XLS)  Click here for additional data file

Genes (32): ABHD16A, AIF1, APOM, ATF6B, ATP6V1G2, BAG6, C4A, C6orf136, CCHCR1, CYP21A2, DDX39B, FLOT1, GTF2H4, HLA-B, HLA-C, HLA-DQA2, IER3, LST1, LTA, LY6G5C, MCCD1, MDC1, MICA, MICB, MSH5, NCR3, PBX2, PPP1R18, PRR3, PRRC2A, RNF5, VARS2
Column: pgen.1003926.s007.xls-CD4_T_cells-Gene

Genes (24): AIF1, C4A, CDSN, CYP21A2, DDAH2, DDR1, DDX39B, DHX16, FKBPL, FLOT1, GPSM3, HLA-A, HLA-B, HSPA1L, LY6G5C, MDC1, MICA, MSH5, MUCL3, NELFE, PSORS1C2, RNF5, TCF19, VWA7
Column: pgen.1003926.s007.xls-CD14_monocytes-Gene

Paper: PMC3836799
